Paper: PMC7710583
Gene lists read by software from the paper's tables and supplementary files (Rummagene). Names were converted to human gene symbols, whatever the organism studied; row order is not kept.

Column: NIHMS1619684-supplement-Supplemental_Tables_S1-S3.xlsx-Table_S3-Unnamed_5; nihms-1619684.nxml--Unnamed_0
Caption: of GIST. Notably, 22 individuals (8%) had a prior history of a non-SDHx-related cancer (**Table S1**)
Genes (5): SDHA SDHAF2 SDHB SDHC SDHD
